Paper: PMC13734818
Source: Rummagene, which extracts columns of genes from supplementary tables. Genes are given as human symbols even where the study used another organism, and not in the table's order.

Column: mmc1.xlsx-LRG-Table_S1_The_list_of_330_lactylation-related_genes_LRGs
Genes (319): ACAT2, ACIN1, ADAR, ADNP, AHNAK, ALB, ALDH1A1, ALDOA, ALDOB, ALYREF, ARGLU1, ARID1A, ARID3A, ARID3B, ARPP19, BCLAF1, BOLA2, BRD4, BTF3, BZW1, BZW2, C19orf53, CACYBP, CALD1, CALM1, CALML5, CALR, CBR1, CBX3, CBX5, CCNA2, CCT5, CD2BP2, CDC5L, CDV3, CDYL, CEBPZ, CFDP1, CHD4, CHERP, CNN2, CNN3, COPS4, CRABP2, CSRP1, CSRP2, CWC15, DDX17, DDX18, DDX21, DDX39A, DDX39B, DDX3X, DDX41, DDX42, DDX46, DDX5, DECR1, DFFA, DHRS7, DHX16, DHX9, EAF1, ECHDC1, EDF1, EEF1A1, EEF1G, EEF2, EHMT2, EIF3D, EIF3J, EIF4G1, EIF4G2, EIF4H, EMG1, ENO1, ENSA, EP300, FABP5, FAM50A, FKBP3, FLYWCH2, FUBP1, G6PD, GAPDH, GATAD2A, GATAD2B, GFAP, GIGYF2, GTF2F1, GTF2I, H1-2, H1-3, H1-5, H2AJ, H2AX, H2AZ1, H2AZ2, H2BC12, H2BC13, H2BC14, H2BC15, H2BC17, H2BC18, H2BC21, H2BC26, H2BC3, H2BC5, H2BC9, H3-3A, H3C1, H3C15, H4C1, HCFC1, HDAC1, HDAC2, HDAC3, HDGF, HDGFL2, HEXIM1, HLTF, HMGA1, HMGB1, HMGN1, HMGN2, HMGN3, HMGN4, HNRNPA1, HNRNPC, HNRNPD, HNRNPF, HNRNPH1, HNRNPK, HNRNPL, HNRNPM, HNRNPU, HSDL2, HSPE1, IARS2, IFI16, IK, IKZF1, ILF2, ILF3, IRF2BP2, JMJD1C, JPT1, JPT2, KHDRBS1, KHSRP, KIF2C, KRT1, KRT10, LAP3, LCP1, LDHB, LEMD3, LGALS1, LRPPRC, LSP1, MAGOH, MAGOHB, MAP2K4, MAPRE1, MBD2, MBP, MDC1, MKI67, MNDA, MPHOSPH6, MSN, MTA1, MTA2, MYH13, NCDN, NEFL, NHLRC2, NOC3L, NOLC1, NONO, NOP2, NPM1, NSUN2, NUCKS1, NUCLEOLIN, NUDT21, NUDT5, NUP133, NUP50, PABPC1, PABPN1, PAK2, PARP1, PCBP1, PCBP2, PCMT1, PCNP, PDAP1, PDLIM1, PES1, PFKM, PFKP, PFN1, PGK1, PHC3, PHF6, PKM, POLDIP3, PPIA, PPIL4, PPM1G, PPP1CB, PPP1CC, PPP1R2B, PRAM1, PRCC, PRDX1, PRKDC, PRPF6, PSMA7, PSMC1, PSME3IP1, PTBP1, PTMA, RACGAP1, RALYL, RAN, RANBP2, RB1, RBM10, RBM14, RBM17, RBM25, RBM39, RBMX, RCC2, RECQL, RFC1, RFC4, RIMS1, RPA1, RPL13, RPL14, RPL22, RPL24, RPL29, RPL5, RPS11, RPS23, RPS27A, RRP1B, RSL1D1, S100A11, S100A4, S100A6, SAFB, SARNP, SATB1, SET, SF3A1, SF3B1, SFPQ, SH3GL1, SIRT1, SIRT2, SIRT3, SMARCA5, SMARCC1, SMARCC2, SMC3, SNRPA1, SOD1, SPR, SRP14, SRRM1, SRRM2, SSB, STMN1, SUB1, SUMO2, TCOF1, TERF2, THOC2, THRAP3, THUMPD1, TKT, TMA7, TMPO, TMSB4X, TOP2B, TP53, TPM4, TPR, TRIM28, TRIR, TSSC4, U2AF2, U2SURP, UBE2E1, UBE2M, UPF1, VARS1, VIM, WAS, WBP11, WDR33, WIZ, XPO5, XRCC4, YLPM1, ZC3H18, ZC3H4, ZMYM3, ZNF207, ZNF280C, ZNF706, ZNFX1, ZRANB2, ZYX
